Paper: PMC7901839 (part 1 of 2)
Gene lists read by software from the paper's tables and supplementary files (Rummagene). Names were converted to human gene symbols, whatever the organism studied; row order is not kept.

Column: supp_078519.120_Supplemental_Table_1.xlsx-Hoja1-Genes_alternative_spliced_upon_SF3B2_depletion
Caption: Supplemental Material
Genes (1161): SAMD12, PPP3CB, UBQLN2, LAPTM4A, RUVBL1, IRF9, SNX24, MINDY4, RBFOX2, MPPE1, GRM7, MAPK14, AMT, TNS4, C5, CLIP1, FCHSD2, VPS13A, CXXC5, CCDC14, C1S, TMEM156, ATP2B4, SLC35F5, MAP2, ADAMTS13, GPATCH2L, NIT1, TCEANC, ARHGEF26, C1QTNF6, CPEB2, LTBP4, BTNL2, LMTK2, NMBR, CRNKL1, VCP, GTF3C1, SEC22A, DCUN1D2, ZNF181, LGR5, PTPN18, ARID2, WDR12, AP2M1, ADPRM, STARD3NL, STAB2, GLRX2, CCDC138, STXBP3, PABIR3, ZNF253, REV3L, STIMATE-MUSTN1, NDUFA9, GCOM1, TK2, RPRD2, RAB18, ARMCX2, KIAA1210, C2orf15, TAFA1, ZNF576, DHX29, CPA4, CDC50A, KLHL3, MYOZ2, APOD, THSD1, ARHGAP4, SLC4A1AP, CCDC180, IFT122, ABCC6, FBN3, DIAPH2, FANCB, TXLNB, SLC7A9, CENPK, OSBPL9, KIAA0586, DPM2, GALK2, PSMA4, CCDC7, SUN1, CYP2J2, OVGP1, EBAG9, PPP1R3F, WLS, FKBP9, ZNF44, SLC16A1, LSM6, SWT1, RELL2, LRRC17, ZNF138, MGME1, FAM228B, CASR, FAM9C, PDGFA, STK32A, YIF1A, BCAP29, SLC22A9, LNPK, RSKR, SPANXN4, NTRK3, INTS6, ZNF525, EPB41L2, CFAP44, EXOC3L2, DAO, IL10RA, LCP2, ACTA2, SLC35E3, OGG1, ZNF682, ABCG1, APOBEC1, ZFAND4, ADNP2, FRMD4A, GSG1, CHAF1A, NPEPL1, PDP1, MED12L, HTR7, KPNA4, PCMT1, CHRNA7, CCL4, PKD1L2, ST7L, SVBP, TGFBR1, PPA1, SERPINA6, SCN2A, DNAH9, NLRP11, UTY, MYBL1, PTN, TRIM24, ABCC2, UBE2J2, SENP1, GARNL3, PDGFRB, ZDHHC14, TUT4, RPS8, NPIPB6, RADX, WDR91, VPS36, LACRT, HNRNPH1, IFT81, ZFHX2, PARL, MED30, RPS6KA2, C4B, SMIM23, AK5, ARL5A, RPS27L, PIKFYVE, ATP10A, B4GALT4, ZMYM2, ZNF789, TJP2, ROPN1L, CDCP1, USP28, XRCC4, SH2D4A, DCTN5, SIKE1, BNIP2, SNRPF, RGPD4, SMPD4, TMED4, TSPEAR, MPC1, SNX16, PLCB4, SRBD1, PABPN1, CDV3, TRIM34, DPYSL2, CSMD1, CLPSL2, LDHC, CIAO3, CLN8, KANSL2, ADCY4, ANKMY2, C4BPA, SLC49A4, CSRNP3, MBTD1, CCND1, SPRYD3, YAE1, FKBP7, PPEF2, MGAM, CARF, DLL1, PIK3R4, ELOVL5, CFAP65, ZC3H12D, CPQ, GRAMD2B, FAM221A, GRHL1, MAP4, SP140, DOCK5, LYG1, STAG1, THBS4, MIOS, RGS10, KCTD15, MYCL, HORMAD1, CADPS, CENPE, TMEM70, SLC4A5, EFCAB10, RTF1, CCDC200, KRTAP19-1, MYH4, CCL4L1, PBRM1, KCTD18, NUDT6, SNX10, DENND2C, RBPJ, SCIN, CEP152, EFCAB5, NCCRP1, DEPTOR, CCT6B, TRAF3IP3, DENND4A, BICDL1, BEX3, PPP3CA, TBCA, UBR3, ZNF721, CYBB, LONRF2, TTLL2, CDC14A, EIF2AK1, ARF4, WDR35, TBC1D15, TRIM36, PTCH2, TMEM167B, KASH5, LGR4, TMEM52B, AGAP5, SFXN3, FPGT-TNNI3K, GABRG2, DNMT3B, RPL15, ARHGAP12, KLHL32, BMF, TMEM116, CHST9, REG1A, ZNF589, MCPH1, HEXIM1, HPCA, SLC7A3, CFH, MCM9, CD163L1, PDE3B, UNC13D, URB2, STXBP1, STAC, PSMC5, ARRDC4, RREB1, LRRC49, MGAT5, RGS6, DCDC2C, TTPAL, SGMS2, CEP126, TXNDC15, ARG2, ANXA4, NDUFA5, A2M, URM1, IMMP1L, RUNDC1, ATRN, PAXBP1, UVSSA, PIGC, CCDC110, BTF3L4, WARS2, APOA1, FER, C19orf38, ZDHHC12, HPSE2, PTCD3, ARIH2, NPHP1, NOL4L, TEC, ZFYVE27, RPGRIP1L, POLK, USP15, AFG2B, MTERF4, MYH7, GPR15LG, PARK7, PLP1, ADH6, CEP43, F8, TOX2, MTCL1, IL5RA, PDRG1, TF, FAM234A, MYO18B, MYLK4, POMZP3, INPP4A, CAMK4, ABCA5, LAMA3, CAMTA1, EFHC2, PPFIA2, ABCA13, ANKS1A, ERBB2, ANKRD13C, SAXO6, XPNPEP3, LYPD6B, HAT1, IREB2, EYA3, SYPL1, CEP57L1, SIMC1, NFU1, UBAP2, POU3F2, CHTF8, SF3B6, LMOD2, JAM2, SLC35B1, ARHGAP10, FSD1, PIK3C2B, MTNAP1, SPTA1, GCNT2, EVI5, GLRX3, GOLGA6L9, DFFB, NCAPG2, RGMB, PDE6A, LTB, ABCB11, LDAH, IP6K2, MYO1A, CAPN7, ETNPPL, METTL13, TRIP11, ZNF93, TECPR2, POMT1, HTT, TES, GDPD1, KMT2C, RILPL1, GJA5, CX3CL1, TOX4, SRPRB, ITGA10, TPM3, GRIK2, LGR6, CYSLTR2, TSC1, FN3K, ZNF214, ZNF107, TRIM23, IMPA1, ALG9, GALNT7, ENTREP1, MAPK6, CASK, TCF24, MYO1E, L3MBTL4, IQCJ, KCNH8, TAMM41, NBEAL1, KATNAL2, CLSPN, NSD2, RNF14, SLC25A37, RCHY1, COBLL1, ZFY, ABHD5, RAB11FIP2, GOLIM4, WFDC8, GKAP1, ARHGEF33, CD84, SNU13, TRAPPC11, EXOSC7, DNAH1, CBX3, BCL2L15, MYT1L, DNAJC6, WDFY4, SERBP1, C2orf69, GNPTAB, COL5A1, SOX6, CLK4, ZFAT, PRMT9, NTNG1, RAD51, PAMR1, PLIN3, PLA2G4A, MOCS1, NTF3, CPED1, DCAF6, GRK3, GUCY1A2, PRKAG2, NOS1AP, ADAMTSL1, VSTM5, BPTF, DLC1, CNIH4, TATDN3, ZNF746, UBE2E3, FMO3, LDB1, SAMM50, TVP23C, SEC14L4, ITGA1, VXN, ZPLD1, ADCY5, LAYN, DNAJC1, CPEB1, DNAH17, MICU3, USP31, SLC38A6, DNAJC8, LMO7, RWDD2B, ST8SIA4, CELSR3, PIGN, DNMT3L, SYNE2, SPX, DNAI3, MCM7, HFM1, ADAMTSL3, MLLT10, SPMAP2L, RERE, CTSC, HSD17B11, PRB2, NLGN4Y, ITGA2B, ABCD4, CCDC112, PRUNE1, PNPO, NOS1, NHSL3, ADAM28, GBP3, KCNT2, SCTR, CERKL, CLPTM1L, PSG4, ENOPH1, FARSB, RASGEF1B, PADI4, JMY, ZNF397, TRPM7, FAM177A1, GRHL2, ZRANB3, CCDC175, IFI44, ZNF506, RASA2, APEX2, DTNA, SLBP, TASP1, OGN, RPL9, SLC22A2, DYNC1H1, FGD3, CDH6, SYN3, PHF21A, DVL3, FUT3, SLC8A1, RIC8B, IDE, CD38, EIF2AK3, TRPM4, TNFAIP2, IGSF1, DYRK1B, GSTCD, TSPAN17, SAT1, CAVIN2, SEC61A1, TAAR2, ZNF678, FILIP1L, FBXL5, DDIT3, CCNB1IP1, HNRNPC, ZBTB41, VMA21, HIF3A, ESPL1, XAGE5, SEC23IP, MORC4, NF2, RPS6KA5, CSPP1, TNXB, EXD3, SAXO2, SLC16A10, PRH1, NOM1, SLC29A1, S100PBP, UCMA, LRCH3, CROT, SMAD9, SIRPB2, SACM1L, CAPS2, KCTD20, FKBP5, ZC3H6, CFAP91, RDM1, NUP58, COPS7B, MED25, TTC16, ERBB4, ESRRG, ELAVL4, CAAP1, STRADA, DERL1, FBXW11, DPH2, MPDZ, ZNF786, GPN1, ING3, ERAP2, MEFV, TEX9, ZNF132, MUC22, TGM5, C6orf163, LRRC43, SLC25A30, RALGAPB, CLEC17A, TP53TG3B, TWSG1, PDGFRA, EYA1, TSPYL2, TMEM165, SRSF3, MPP3, PRIM2, ZBTB1, DTX1, ARL17A, ERMP1, BEND7, TTC21A, CRACR2A, ADAM12, CYB5R4, OAS1, SMOC2, STX12, CXCL10, FHL2, ALDH3B1, RINT1, ASH2L, TRIM55, RGL3, PVR, BCLAF1, TSLIG3B, MICAL2, PPP4R4, SINHCAF, C2orf42, SYT7, LRMDA, ANTXR2, SECISBP2L, PARD6A, CACNA1G, LPGAT1, BOLA2, RBBP8, MRPL52, ARL17B, TMPRSS5, SH3D19, FBXL2, PTS, TNRC6B, TMCO1, GABPB2, FNDC3B, MAP7, FGF9, TRAPPC2, HEBP2, ARHGEF10, MARCO, ADAMTS20, HEXB, DLG2, GLOD4, TSACC, UIMC1, TMEM128, PASD1, GRID2IP, SEC14L5, L3MBTL1, ETV1, ZNF571, SNRNP35, ING4, CLHC1, CPNE9, RNF152, ZMAT3, MYBPC1, ATG5, TMPRSS4, CIBAR1, ZNF33B, SDHAF2, LCK, LPIN3, KRT82, SNCA, ERV3-1, APBB1IP, GGTLC1, RNF144B, AK3, MUC16, PAK6, WASHC4, OBSCN, SV2A, BAZ2B, BAMBI, SIDT1, PREX2, LPL, GTPBP8, PKP2, ALKBH2, CSGALNACT1, RTL10, ABCF1, PARVB, TMEM236, AP3S1, GABRP, CENPS-CORT, NUP107, SCFD1, METTL21A, CFAP97D1, GRB14, DNTTIP1, TMC1, FGB, LOXL2, CKAP2, SNAP29, NUAK1, ACYP2, C3orf49, AGAP1, OTOS, FBXL3, ZNF493, POU4F3, TMEM266, ARID1A, CFAP61, PALMD, SLC41A3, ZCCHC9, PPME1, CRLF3, CEP57, GNB4, PILRA, VAMP4, AIF1L, PEDS1, BCLAF3, STAU1, SEMA3C, GABPB1, SLC1A5, ABCB1, DPY19L3, SLC44A5, ABCA4, HBP1, SPAG11A, ZNF586, MGAT3, ZNF429, TRIO, TCEA3, RACGAP1, ERCC6L, OPRM1, JUP, HMGN5, LYZL2, ZNF439, PHYHIP, UBE2M, RAD54B, CLTRN, ROBO3, FDXR, IFNGR1, GNAS, AVIL, SETD3, MRPL9, RASGRP3, GON4L, ABITRAM, TULP2, B3GLCT, EEIG1, ZC3H8, C6orf141, ADSS1, ANKS1B, CMSS1, SETD4, NIPAL1, CBR1, ENTPD1, FRYL, VWA3B, MRE11, CAMK2A, ZEB1, GET1, DPP10, BLID, TAC1, ERGIC3, CATSPER2, QKI, RPS27A, RPAIN, HIVEP2, CWF19L2, OSER1, VARS2, ZNF83, GNAZ, CLDN18, CDK5RAP2, GCA, FAM111B, COL27A1, GOLGA8T, TBL2, CEACAM20, SPAG17, SLC13A3, RGS18, HLA-B, ALDH3A1, PDE6D, TFAM, BANK1, FBXL18, TRUB1, LIMS2, ARSH, FAIM, GATAD2A, APH1A, CPNE3, PLEKHF2, RAPGEF2, CUL5, UBXN1, HSPA4, NUP160, BRAF, RRN3, BATF2, KNTC1, VCF2, ORMDL1, SPHKAP, ULK2, CRLF2, NPIPB7, DAPP1, CT47A10, SCRN3, GNG2, ZNF20, HTR2C, LRRC52, RCAN2, RARB, CRYBA4, CA2, COMMD6, PCGF1, P2RX7, UBN2, KDSR, NDC1, NSUN5, CETN3, JAKMIP3, ATP6V1H, CIB2, HSF5, SERPING1, DRAM2, ZNF441, SSBP2, TRDMT1, SLC7A8, TRIM6, KMT5C, TIAL1, GPSM2, METTL24, PTH1R, MADD, MLKL, CALB1, CAMK2B, TMED2, PPP2R5E, DNMT3A, PIK3CB, LARP4, RTEL1, GPLD1, CD101, NSMCE4A, ACADL, SLMAP, ARHGEF25, RABGGTB, COL14A1, NGDN, FBXL22, RNF182, CFAP298, PPP1R36, CC2D1B, TTBK2, DNAH6, CFAP36, ZNF90, BLOC1S6, CTTNBP2, TGDS, CMTM1, LPP, TRIT1, SLC6A5, NCF1, ZNF334, CT45A1, PLD5, ACTR5, ADARB1, NEK11, ADGRG2, FAP, NCR3LG1, GPATCH2, KANSL3, CTDP1, EHHADH, DYM, TAX1BP1, MRPL30, TENM3, GTF2F2, CSTF1, ZNF382, RPN1, RAB4A, FGF1, RMDN2, PADI6, AGXT2, SLC35C1, CEACAM1, MYPN, DSTYK, PPP2R5A, TCTN1, INTS12, PPP1R13B, POLR2K, CDC42EP5, CASP3, NAA11, DOT1L, GPR21, FAM120A, WT1, SESN1, WDR45, ZNF605, PTPRA, METTL23, RBM11, SLC35A3, ATP1B3, PCDH15, ASTN2, ADM, SRGAP1, SPAG4, UGCG, PSMD6, GABBR2, DNALI1, NDN, SLIT3, INTU, CGB1, GCC2, ELF2, RALGPS1, EEA1, SYNPO2, VPS11, PROC, KHDC4, EXOC4, CFAP43, ZNF717, CTNS, C3orf22, SH3BGRL, NMD3, BEST2, TMEM132D, ATXN7L3B, LGALS4, HNRNPA1L2, KIF9, TBL1XR1, GOLGA1, ASTE1, DRC8, RIMS1, KIF20A, ETFA, NPL, C8orf34, TSFM, TM4SF4, PPP1R11, TMEM176B, ELK3, BCL2L14, SMC4, BATF3, DEGS1, RNF19A, MSL3, BET1, NAA20, CANX, NMI, MAPK8IP2, DDO, KNG1, RLIG1, MRPS2, ANAPC10, ROBO1, RTN4IP1, MINDY2, ZNF613, FAT3, EHMT2, PSTPIP1, CTNNB1, AP3B2, AGPAT1, DCAF10, CRCP, SLC12A9, COL10A1, ACCS, HBS1L, SHPRH, ABCA12, IL18R1, SMU1, THAP7, REM1, ODC1, TP53TG3D, EPN2, WBP2, EEF1E1, FLII, FBXO9, MYOM2, CCL16, SHOC1, KIAA1958, CHRDL2, ABCB7, DHX9, PDE7A, DMTN, PRDM2, CPM, RUFY1, SERPINB5, RNPC3, SGMS1, DORIP1, RMP64, SORCS2, EPHA3, LIMK2, STPG4, SLC35F4

Column: supp_078519.120_Supplemental_Table_1.xlsx-Hoja1-Unnamed_1
Caption: Supplemental Material
Genes (1851): OSBPL5, MCM5, IZUMO1R, DENND1A, FAAP20, ANKS6, SCUBE2, MIS18BP1, UPF3A, YKT6, ATP2A3, SLC35A5, ADAMTS1, KIAA1143, PPP2CA, EIF2A, HADHA, VPS53, ELAC2, TPRKB, ADSS2, GSTO2, TARBP1, UBIAD1, VMP1, TMEM218, RABL2B, PDZD2, PPP2R1B, PPM1M, FAM24B, SLIT2, SORD, NECAB1, CCDC81, ZNF426, ATP8A1, OSBPL8, PECR, C6orf62, SKIC8, ACSM4, RNLS, WASHC1, ZNF845, EGFR, OSGEPL1, ACTR1B, PCDHA3, HUS1, PCID2, POM121C, CC2D2B, DENND5A, VBP1, PDE4DIP, INTS7, STIL, DDX19B, MYO7A, PRDM5, GMPPB, GOLGA6A, GSTA4, SF3B1, RIMKLB, KGD4, SLC3A2, SLC25A32, CPNE4, KLHL24, TANGO2, TMEM135, ZNF736, UNC5A, STRBP, EFEMP1, CIP2A, GAPVD1, HNRNPR, ATG7, CHN1, NOP9, JARID2, ETAA1, IL12B, STAMBP, TSEN15, SLC15A1, RBMX2, DDI2, ZNF385D, VPS54, C15orf61, NRXN1, COMMD4, RNF4, DNPEP, MXD1, TFRC, GK5, SUMF2, RNF8, ARMC9, LGMN, FMN1, NCOA1, ATP9A, DZIP1, SERINC4, HACL1, DPH7, NSUN2, PDCD4, DPF3, EIF1AX, LINGO2, SRCIN1, EPHX2, ACD, KCNAB2, FAM114A2, BTBD7, PNMA2, AKAP9, ADTRP, DCHS2, MDM2, GINS1, SCN3A, FAN1, MUS81, PRDX3, PLAAT5, AHI1, PLCD4, PLEKHA5, ANKRD44, SYT17, HOXC11, KCNMA1, ATP2A1, TLR3, SNX11, POLR2J3, HAUS6, GCNT1, NT5E, EIF4E, SDK2, SEMA4C, NUBP2, ATP9B, PDE7B, YEATS4, IQCK, NUP62CL, PLEKHB2, FTSJ1, GSK3B, TDG, LRRIQ3, RTN1, HDAC6, MAN1A1, ARMC10, RALGAPA1, C9orf85, CCT3, PARP9, COL4A6, GRM8, PCSK7, LPAR1, BEX5, GATB, CLIP4, LARP1B, AZIN1, VDAC2, VCPKMT, SPG11, VDAC1, SLC15A2, SLC25A19, PYCR2, SFSWAP, G6PC2, ARHGAP25, KLHL23, SH3BP5, NPIPA5, NOVA1, NFATC3, PDK1, CYRIB, SCAMP1, METTL5, PPIA, COL11A1, RGS14, SLC25A23, TRAPPC14, NPIPA1, VEGFA, BLM, BRIX1, VAV2, IL17RD, ITFG2, ANKFN1, PHF6, SMAD5, LSM14B, ADD1, ZNF486, LCP1, RRAGD, ACVR2B, ECE2, UTP23, WWP1, SPATA20, IL2RG, VPS72, DGKA, ASAH2B, CACNA2D4, RPS24, RGPD8, E2F6, STARD3, TMEM35B, ALDH3A2, ASNSD1, GOSR1, EYA2, NINL, SNAPC5, THYN1, DDX27, CCNC, TENM4, TRAPPC4, ABCE1, METTL3, API5, PANK3, ALDOA, ERG, ATP5MC3, PRELID1, KATNAL1, PKIB, MCM6, MSRA, ATP5MG, DST, MAK16, NFASC, SNRPA1, CCDC144A, ALKBH8, CD58, UNC45B, FEZF1, UBE3B, WIPI2, DCAF11, ZNF653, COG3, PSORS1C1, ATP8A2, ZNF646, UBE2V1, MORF4L2, FAM25C, DDX5, MATCAP2, SNRNP27, NFE2L1, CCDC13, WDR77, SSH1, ACTN1, RFT1, BABAM1, CSMD2, MBD4, CAPZA2, PCNP, HACD3, GM2A, STK4, NOP16, BCAS3, IP6K1, FAU, GMEB1, KIF22, TBC1D5, MTMR10, FMNL2, NRSN1, LCORL, KRT26, MARK2, THADA, MYO3A, CHST4, CFAP206, PLEKHA6, METTL16, MEIS2, SLC6A15, ATP11A, FNDC5, ARHGAP31, CTNNA1, LIG1, ZNF718, PIH1D2, TRIM9, MCF2L2, TMEM147, MIDN, SMYD2, PDLIM1, BBIP1, IFT27, CYP21A2, PATJ, LYSMD1, USP47, RNF123, AKT2, DOP1B, RNF25, MRPS12, CCDC18, GARIN5B, PCCA, ZNF776, CALU, LRRC37A, EIF3D, KIR2DL1, HLA-F, DAPK2, MUTYH, IL24, WDTC1, ATOSA, PDE4A, DDX46, SMARCE1, FHL3, RRAS2, CFAP96, RCE1, PIWIL4, MECOM, COLEC12, CHD7, RGS3, DDX56, PCK1, ELMOD3, DHPS, TRIM49, KHSRP, TMEM167A, NEDD9, SH3GL2, UBE2G2, SC5D, RAB5IF, PNLIPRP2, LFNG, BCAS4, ATXN10, PTPN13, MLXIP, NR4A3, EXOSC8, YWHAB, DARS2, SLC27A6, CLMP, MACROH2A2, TPRA1, PARD3, ACSL4, BRD10, ALG1L2, UBE3C, DTNBP1, VPS33B, KLHL13, CREB5, GIT2, APC, OLR1, TP53INP1, DNAJC21, INSR, ATP6V0A4, CCDC60, DDX1, HIKESHI, HELLS, HBG2, VOPP1, ST3GAL4, MTMR11, ADCYAP1R1, LRRFIP2, DNAAF9, ZC3H15, SLC35F2, MYO7B, PDE4D, C6orf89, ITGB1BP1, RPL7L1, INTS4, ZNF528, CCM2L, AUP1, PYROXD1, TAB2, SCLT1, RNF214, ADGRG6, CHM, HGSNAT, MTMR2, RAB15, RNF38, RABGGTA, EXOG, IMPA2, STK25, CCT4, ZNF714, FARP2, CHORDC1, PRDM16, AVL9, TMEM45A, CCDC148, POLE4, ABHD16A, CPSF7, SPOCK3, TEDC2, CNOT9, DCTD, REPIN1, CHODL, POMK, MCMBP, PITHD1, PSMD3, TNRC6A, PXT1, RGS9, PIP5K1B, PTGES3, TNPO3, PMEPA1, RTTN, CITED2, EPHB1, ZNF431, VEZT, MED14, TBCK, NIPA2, KRT6C, BCAR3, KCNIP2, IL17RB, E2F8, EBF3, BTAF1, NDUFA2, GIMAP4, TTC12, C5AR1, SDK1, TAF5L, KIF27, SHKBP1, STMN1, PALM, CREBZF, SLC39A6, LAT, CLRN1, GMPS, TMEM267, GALNS, RBM25, PODN, FASTKD4, MYSM1, GNB5, CCDC25, TRPM6, RPS28, CYBC1, FOXA2, WDR70, GTSF1, ZBTB7C, ARHGEF4, CRAMP1, ZNF644, POLA1, TPD52, PDGFRL, CHD1L, MRPS9, MIF4GD, CEP162, ANXA5, BUD23, KSR1, IRAG2, DENND1B, AHCY, R3HDM2, FYN, TLN1, WDR24, TSTD3P, CEP83, PPP4R1, RBBP5, TERF2, NUP188, FASTKD2, VSTM4, ABRAXAS1, GPCPD1, IL20, MKKS, ATP11C, PAPOLA, PIP5K1A, RNASEH1, MBNL2, TNFSF10, SLC9B2, CD200, HK1, AKAP8L, DNAH2, SLC16A7, METTL22, EFCAB11, TESPA1, SFMBT2, KLHL5, IVD, SRP72, GLB1, NUFIP2, TMPRSS15, GCNA, ZNF263, PARP6, THOC3, GYS2, CASTOR1, ANXA8L1, SETDB1, TMX2, MMP12, VAT1L, NUP54, NRM, KIDINS220, DAZAP2, MTCL3, KIF2A, SERP1, XKR5, ELMO2, AHSA1, TPK1, IL7R, CD80, CDKL1, CNNM1, PHACTR3, RAB5B, TDRD10, TRAF3, USP1, ZNF596, EIF4H, UBE2B, CNTNAP5, SRRM1, ZMYND11, ANKZF1, NID1, SRPK1, FIG4, SPEF2, TMOD4, NEGR1, CAPG, TRIM16, CHD9, RPS6KC1, NICN1, PRRG1, ACSS1, RBM23, SNED1, TMEM87A, C21orf58, RBM26, CHURC1, SPG21, PARP2, PRC1, NOL10, IMP4, CD55, AP4M1, PDILT, CYB5R2, GPR156, RGPD6, USP39, GGCX, TMEM67, RIOK1, CA1, ATF7IP2, ZNF587, PIAS2, SVIL, COQ9, PABPC1L2B, PSMD11, CNTNAP4, AKIP1, S100A13, HMBOX1, NME7, ACTR8, MECR, MAP3K5, RNF138, WDR83, ERH, GNAQ, MPV17, CDC42SE1, SAP30BP, SPTLC1, LAS1L, TBC1D1, NEK5, PKP4, HM13, XDH, ZFP2, TMEFF1, STON2, KRT14, NMUR2, POLD3, PSMA7, HECA, KCNRG, LSAMP, HNRNPUL1, SCMH1, TRPA1, RALGAPA2, FEZ1, CMKLR2, NMS, PCDH7, FADS2, ATP13A5, DUT, NUDC, ELP6, TULP3, ANKRD36, PIGU, TNKS, YTHDF1, TNS1, STING1, ZBTB20, TFPI, CFAP300, POFUT4, DNM3, ATP5F1E, COL9A1, DPCD, PIGK, PGC, USP25, MIPOL1, MMP9, PLCH1, EXOC2, ZFPM2, CIZ1, FBXO17, GALNT12, C1D, ZZEF1, RYR1, TTI2, OXNAD1, NFAT5, PSMA5, FIGNL1, SMYD3, KTN1, PPM1J, TIMP1, KPNA5, NAA35, MIS12, KRTAP4-12, POGLUT2, PIGF, HPS5, TAGAP, CDK6, RIPK1, MAP6D1, CPNE2, RDX, CYP24A1, RNH1, CCDC33, NBEA, TOR1AIP2, BID, TMOD2, RNF185, NT5C3A, EDA2R, PRKCE, IRF2, NSUN7, ASPA, HAUS2, RNF181, CTC1, IHO1, SCAPER, CUL3, KCNN2, GPR137B, BMPR1A, UBE2D3, CDS1, BBS5, BHMT2, HAUS1, H2BW1, CDH17, NMT2, ICE2, ROS1, FMN2, TAF11, IFT38, TPCN2, AGAP9, TCTN3, THAP6, LUC7L3, SAA4, PARVG, COPB1, PKHD1, NUF2, SELENOI, BCCIP, ZNF277, EXOSC1, SLCO2B1, NTAQ1, TET2, LRRC15, STAT2, SORCS3, WARS1, FPGS, FDPS, MORF4L1, ELF4, ACOT11, HIPK3, FLRT3, TARS2, P4HB, TPCN1, PIEZO2, SS18, NUCB2, AMPH, FOXD4L3, HCN1, CHRNA3, SPEM2, PHF14, MEGF10, MTAP, SLC35D1, FANCA, TRA2A, CBY1, PDHX, SREK1, PCSK6, UNC13A, GSTP1, ADAMTS9, BZW2, APLF, FCF1, SLC35A2, CCDC163, SLC44A1, PPP1R21, ZAR1, TBC1D32, ALKBH6, SLC6A6, SUB1, ANAPC5, PLEKHG5, SSUH2, ZCWPW1, PDE12, ZNF30, TCEA2, GBA1, NEDD1, DHRS7B, STARD13, TMX3, DCTN4, ALOX5, ATM, MAP7D3, C5orf34, INTS15, LGALS1, KCNG1, LYSMD4, YTHDC2, KCNAB1, SCARA3, MCC, SLC35B3, FXN, MTOR, CEP78, ZNF546, CARMIL1, FAM234B, SUMO1, KIF15, RRH, HLA-DPB1, BBS2, TRIM39, RET, RECQL, BOC, KIZ, PLAGL2, STAC3, FANCG, TMEM87B, CD34, LYRM9, RAPGEF5, ZNF384, HAVCR2, PTPRU, MED6, STRIP1, ATP10B, RAB27A, CWC27, WDR46, GYG1, CCNJL, MACF1, PLEK2, IGF2BP1, VWA5A, ORC3, SLC39A9, ICA1, LCA5L, ERCC8, CDC14B, RASSF9, CCDC146, KLHL2, RSAD2, GBP1, TMEM161B, SEH1L, ZNF239, BEND6, SEMA3A, RFFL, EFCAB8, PCOLCE, PTP4A2, RBL1, ERCC6, MAMLD1, IL32, ZNF394, GP1BB, PGM3, ZBTB35, SCP2, DYNLT1, TJAP1, RFC1, NETO1, GLIS3, ZCCHC17, RBM39, PACRGL, NLGN4X, ST6GALNAC3, FOXP1, KRT16, TSN, VEPH1, NIN, CCL7, RIOK3, BCL2A1, MYH15, SLC25A16, ENTR1, RIN2, HEATR5A, FAM222B, VIL1, SLC25A27, CNTNAP2, POT1, PRORP, NIPAL2, UBL3, RTKN2, EPHB2, MYOM3, TMCC1, MREG, PPP4R3A, GOLGA2, CD44, UBR4, MRPS30, LRRTM4, C9orf43, ITCH, MFN1, SEC16B, SPSB1, DNAJC10, ARID1B, OTX2, POLR2B, PITRM1, ZSCAN20, HOMER2, GLA, TET1, LOC389831, TGM2, BORA, ANGEL2, PITX2, DIAPH3, PDLIM4, LETM2, KRIT1, NVL, CHIT1, GOLGA8K, EEF1D, TUBGCP2, QTMAN, COMMD2, KRT10, PIGR, ACSL1, BMPER, GPR83, PBXIP1, SLC6A12, AFP, DGKD, CNOT2, SLC10A7, TNFRSF9, PRRC2A, ELP2, FAM149A, ZBED11, AP1S2, CNTN1, AGBL4, MICAL2, ADD3, ANO1, MCM3, PSMG4, NDUFC2-KCTD14, LIN9, ALDH8A1, EXOC7, OSBPL3, TRIM14, ETV5, RPL31, F3, MTMR3, SMCHD1, NQO2, GTF2IRD2, HLA-DMB, CAPN15, DMTF1, PPWD1, TTC39B, SPAG16, TM2D3, RASSF4, KRT2, ATP6V0E1, FASTKD3, SRRM4, SMC2, DUSP9, ACTR3C, VPS13C, TRIP13, ATG4B, NUP88, SCN9A, XPO1, ANK2, NRIP3, ANG, PLB1, GAS6, CHCHD7, SMARCAD1, ABL2, FAM163A, CPNE8, KIAA0040, TUG1, UGP2, STX1B, KRT6A, RBM7, ZNF79, CFI, MAPK9, DOCK2, ITGB1, TP53, APOL3, CDON, MTRF1, PICK1, BMPR1B, RBM14, TBCEL, PNN, UBA2, LUZP1, TXNDC9, ELL2, CCDC47, BBS7, XXYLT1, FER1L5, YY1AP1, CALB2, ACAD9, ANKRD40CL, DEPDC5, ITGA3, ZC3H13, TXNDC16, TRIM49B, ACP6, ANKRD28, ZNF814, RWDD4, CCDC169, ZNF326, PPP4R3B, PLAU, NOP2, GABRG3, SNX7, LRRN3, ITGAX, FAR2, ARPC2, STX10, CPT1C, TBR1, ZBTB40, CCL28, SOD2, DGKG, ARHGAP21, ARHGAP9, SEC14L2, PEG3, ZBED8, MN1, RTL8A, NCALD, CHRAC1, NOPCHAP1, CCDC3, LY96, CACNA2D1, CACNA1D, CRIM1, FYTTD1, MRPL48, C3orf52, ITGB3, TMEM63A, ATAT1, BRCC3, ZNF432, DHX36, TRAPPC9, FNDC3A, RUVBL2, ELAPOR2, PIR, SDCCAG8, OR56B1, ENTPD4, UBAP2L, TRIM33, VNN1, A2ML1, ARHGEF3, GABRB2, UFL1, DENND2B, PSMA6, MYRF, CCHCR1, SHTN1, NADK2, SDF2, LIMS1, HAUS5, OSGIN2, ANKFY1, POLN, COL6A6, STX17, OCEL1, SEMA3B, DNAJB6, TMEM214, SPRR1A, CPO, IDS, PHOSPHO2, GAP43, TRIM32, SSX2IP, DENND5B, PAPPA, PCGF3, OCM2, CLDND1, HTRA2, ZNF480, MARF1, CTSA, ZNF780A, RAI14, PLPBP, C5orf22, NEMP1, LGI3, CHD6, CTSZ, ME3, SHMT1, EXOC1, CENPN, DYSF, RUSF1, MFSD6, STARD9, CNGA2, ABI3BP, TMEM126B, CHRDL1, DNAJC19, ANKRD13A, VAMP7, RAPGEF4, RHOBTB1, LAMP1, PSMG3, TEP1, NMRK1, FHOD3, POFUT2, AICDA, HSD17B3, SAE1, RHBDF1, GRAMD1C, INF2, THOC5, IFI27, SAV1, PARN, SNRK, RAD17, CCN6, MTHFD1L, CYRIA, MICOS10, CENPT, KIF5C, COL4A5, IKZF4, RABL3, SERPINA1, ANKRD36B, LGI2, TNFAIP8, GK, ZZZ3, ENO3, EVA1C, DYNC2LI1, ENOSF1, NSMAF, CARD8, GMDS, CPEB4, SNPH, TAF1, ACSL3, FAM135A, INTS9, RALGPS2, CD99, SLC25A21, SLC35H1, E2F1, PAOX, UTP25, INTS11, ADAM10, THBS1, DDX20, ILK, FBF1, TBC1D25, GFPT2, INTS10, B3GALNT2, NR1I3, TGFBR3, ANXA2, SUCLG2, PRKCH, DDX19A, CMPK1, G3BP2, ADGRE2, ERLIN1, TULP4, TCP10L, ATG3, EXOC6, VARS1, LILRA5, CAMK2G, IDH3A, GAL3ST1, CRACDL, PBX1, HMMR, NSF, KIF21A, AEBP1, OCM, ABI1, NEDD4, PTER, TMCO6, RFK, GPRASP2, HNF4G, JRKL, NUGGC, ARHGAP17, PRLR, CTDSPL, SLC38A4, SLC35F6, GCH1, ATR, KIFBP, BBS4, BRD7, RND3, ATP13A3, CCNG1, EHD1, RPS6KA6, HCFC2, ZNF561, LRFN5, CGN, ODAPH, NBAS, RPS6KA1, MIPEP, MORN5, PDXDC1, POMGNT1, PIGX, WAC, LHFPL5, DRC9, CCNDBP1, PGBD1, FGF7, NPIPA8, POLB, MTSS1, ORC4, ACYP1, TMEM252, ATRNL1, EIF3L, ENTPD6, COMT, TMEM68, TTC13, STK39, TNFSF4, PDE9A, TMEM171, CACNB4, PSMB2, MFN2, SON, SPCS3, NPC1, GABBR1, PRRC2C, CTNNA3, RPS20, ANO9, POP4, DDX39A, ERC2, TPM2, ARID5B, PLA2R1, MPP1, MTMR6, ATP5F1B, CYP2C19, DMKN, ELAPOR1, RGPD5, ABHD18, MTERF1, NUP98, LILRB1, USP46, SLFN13, SPRING1, RAD54L, CEP290, DOCK10, ANKRD12, ITPR2, SERAC1, ACO2, TNIP2, TRAPPC12, LRTOMT, NUTM1, CENPO, SSNA1, MAPK1IP1L, CPS1, LYST, H2AZ2, RELCH, RBM15, TXNDC2, ACP4, CNOT7, TUBB4B, ZNF626, CCNK, POLR3H, SCML2, HSPB1, RBBP9, MR1, EXOSC9, ZDHHC15, FMR1, ACAT1, PKN2, AFF4, PRPS1, AP3S2, EFNB2, NCOA2, RGS17, ELOVL4, FAM120AOS, ZBED6, CUX1, PEX5, KDM3B, TPTE2, KLHL28, USP35, CDK5RAP1, OCIAD1, SELENOT, NHLRC3, TGOLN2, AIG1, SLC4A10, MKRN1, SKP1, PPP4R2, ZNF419, FERMT2, ZNF304, GEMIN2, NIF3L1, CRYZ, TMEM59, AJUBA, MEAF6, FN1, ATPAF2, NEB, SKIL, VTA1, TIAM2, CDK11A, NCOA4, PTPN14, PHKB, CFAP20, NEXN, RMND5B, EML4, ATP8B3, NOL9, CDK11B, SLC28A3, PSMD10, AGL, ERCC6L2, IKBKE, SPATA19, N4BP2L2, EIF3I, ZNF407, PSMD2, UBE2T, CCM2, RTKN, ZBTB18, NABP1, EPHB6, TMEM219, MAP3K8, OR4N4, PARP14, PHLPP2, MTBP, ARSF, CIAO2A, STYXL1, DIS3, NPIPA3, ZNF2, POLDIP3, IL1RN, MRPL46, ADAT3, FLACC1, RPL41, HEATR5B, ALOX5AP, IFT88, HDAC3, EPM2AIP1, HIVEP1, DDX42, BMAL2, KANSL1, SGCE, NCKAP5, SRSF7, DNA2, CTPS1, SDHAF4, UTP4, STEAP2, WDR20, ADCY1, WDHD1, ASPH, MACROH2A1, GINS2, SCRIB, LIN7A, TCEA1, FCRLA, CAPN3, TTLL6, SLAMF7, COQ7, ITPRID2, MEF2A, MYLK, ENTPD5, ARPP21, CCNT1, MYO5B, TSPAN7, USE1, HELQ, AFF3, ANO6, PRMT2, CPPED1, CDC16, DOCK3, DCTN1, ARL6IP1, HSF2, RPS15A, HMG20B, MTUS1, CS, STKLD1, MMP1, SZT2, PMP22, BTRC, ANAPC7, NUSAP1, EIF4A1, KIF1B, CZIB, ST7, RAB9B, MKI67, RACK1, ZFAND1, FKBP14, ACAN, FZD10, DCTPP1, DELE1, BKGD, EMG1, ST3GAL5, KRI1, VPS13B, PLA2G7, NXF2B, TEX14, TRIM65, LRRC45, VPS13D, ZNF281, INSIG1, IMPDH2, ENPEP, OTUD4, MANBAL, GRIPAP1, ARRB2, MYB, ZNF850, NCAN, DRC4, KRT20, C12orf76, MYLK2, RAC2, VPS45, HMCN1, KRT75, CENPI, AGPS, SLC39A13, GRIN2A, GNS, QRFPR, PEPD, TUBA1A, MRPL20, ITGA2, NAV1, ARHGEF40, GSTM4, DNAJC27, C22orf39, CBS, POLR1B, LAMTOR3, ST3GAL6, CEP128, RNASE3, DALRD3, CC2D2A, AAAS, RPS19BP1, MBD6, OSBPL6, PPFIBP1, STRC, CAMK1G, IBTK, EMC10, TRPM8, NSMF, CAP2, EML6, VPS37A, AKR1C8, POLR2H, GSX1, SH3GL3, STK16, BCL2L11, SMC6, GALNT11, BMPR2, RGS5, GCKR, PRPF39, SLC5A6, GALM, TMEM40, SNRPN, IDH3G, CALD1, MIX23, CA14, FAM156B, IL21R, RBP4, SERINC3, C4orf17, ANKRD61, LSM14A, TRIM49C, ACTMAP, ANKRD11, RHOF, TWF1, CLSTN1, TBC1D19, SLCO5A1, PANK4, AKAP13, TEFM, LAMC2, GABRA4, APOO, CDC45, IL6ST, RAD23B, SRGAP2B, AAK1, COPG1, ATP5PO, CLIP2, HSF2BP, FBXO7, HECTD4, TMUB2, KIAA1549L, KLHL14, NDUFA10, CRADD, UBR5, RNF180, ADHFE1, ACSL5, LEMD3, PGM2, FNTA, FLNA, ICA1L, LRRFIP1, IGFL2, MYO5A, GUF1, ATPSCKMT, HEMK2, PCLAF, RAB23, UTP6, GTF2H2, TNFRSF10B, UBE2D1, ULK3, HDGFL2, ALPK1, PHF10, MTREX, SEMA4D, HYAL2, CNKSR1, MINDY3, GABRG1, VIRMA, SLC37A3, CRISPLD2, ACOX1, SARS2, STAMBPL1, BFSP1, MAK, SPHK1, TTF2, GPATCH4, RABEP1, FLRT2, FECH, YPEL5, CPNE1, MYRIP, GLS, FAM168A, GRM2, KIF12, CDK10, SENP6, FETUB, ZNF461, KLHDC1, WDR27, CHIC1, BMP5, KLC4, CREB1, GALC, TAB1, ZNF28, STARD7, NSL1, SRPK2, REXO2, MMS22L, SLC22A4, USP48, SCAF11, YEATS2, TTC7B, COL15A1, ZBBX, COPS4, FSIP2, WDR55, TMEM263, MLF1, USP10, FKTN, GPATCH11, ESM1, IGF1, HTR3D, AP2A1, CD22, NEMP2, PBX3, ZNF615, XPA, ATP2B3, CBLL1, RASA3, MUC1, HABP4, MRFAP1L1, LSM2, CT45A6, SMARCAL1, PSG1, NAA15, EBF1, IVNS1ABP, PPCS, NAE1, PHLPP1, SYT14, METTL1, KDM5C, GALE, AAMDC, ITGA6, ENO2, HEYL, PAPOLG
